Paper: PMC9543721
Source: Rummagene, which extracts columns of genes from supplementary tables. Genes are given as human symbols even where the study used another organism, and not in the table's order.

Column: ANA-90-490-s002.xlsx-GBAkovsWT_upregulated-Geneid
Caption: downregulated; false discovery rate ≤ 0.05 and |fold change| ≥ 1.5; Fig 8, Table **S1**  TABLE S1. Differential expression analysis between wild‐type and SNCA overexpressing or GBA1 −/− human midbrainlike organoids. The table contains gene annotation, fold change, and adjusted p value  Click here for additional data file
Genes (265): ABCA8 ACTA2 ADM AIF1L AK4 ALG11 ANGPT1 ANGPT2 ANGPTL4 ANKRD29 ANLN APOBEC3C APOLD1 AQP4 ARHGAP11A ASPM BBOX1 BIRC5 BMP5 BMPER BORA BRCA1 BRCA2 BUB1B C21orf58 CA8 CALCR CARD19 CASP7 CCDC102B CCNB1 CCNB2 CCR7 CD109 CD9 CDC14A CDC20 CDC6 CDCA3 CDCA5 CDK1 CDK6 CDKN1A CDKN2C CDKN3 CENPA CENPH CENPL CENPM CEP55 CHRNA3 CHRNA5 CHRNB4 CKAP2L CKS1B CKS2 CMTM3 CMTM7 CNPY1 COBL COL6A2 COL6A3 CRABP1 CRABP2 CRYAB CSRP2 CXCL12 CXCR4 CYP26A1 DAPL1 DCDC2C DCT DDB2 DDC DEPDC1B DHRS2 DKK1 DLGAP5 DLK1 DLL1 DTL DUSP5 E2F1 E2F2 E2F7 ECT2 EDA2R EFCC1 EHD2 EME1 EMP2 ENPP2 EPAS1 EPHA3 EPOP ESPL1 ESPN ETV4 EVC EXO1 FAM111B FAM43A FANCD2 FCHSD1 FLNC FOS FOSL2 FPGT FZD10 GADD45A GAS2L3 GDF15 GGT1 GINS2 GINS4 GNG11 GSN GTSE1 H1-2 HAP1 HASPIN HES2 HES4 HES6 HJURP HLA-B HMGB2 HSPA6 ID2 ID3 IFI44 IGFBP2 IL34 INKA2 IQGAP3 ITGA5 KHNYN KIF11 KIF18B KIF20A KIF23 KIF2C KIF4A KIFC1 KIRREL2 KITLG KLF10 KNL1 LCN9 LCNL1 LDLRAP1 LIF LMX1B LRRC10B LTBP1 LUM LURAP1 MCM10 MCM5 MEGF6 MELK MST1 MUC19 MYBL2 NCAPG NDC80 NDNF NEDD9 NES NEUROD4 NHLH1 NKAIN4 NOTCH1 NPHS1 NTRK1 NUF2 OIP5 OPRK1 PARVG PCDHA10 PCDHA9 PCDHGA10 PDE10A PDGFRA PDPN PGF PIDD1 PIMREG PKMYT1 PLA2G4A PLAT PLCB3 PLEKHG4B PLK1 PPP1R14C PRC1 PRDM13 PRSS23 PSRC1 PTF1A PTGDS PTGES PTX3 RAB20 RAD51 RAD51B RAD54L RBMS1 RFX4 RGS16 RHBDL3 RHOC RNF43 ROBO3 ROR1 RTL1 SCRG1 SERPINE1 SKA1 SKOR1 SKOR2 SLC26A7 SLC6A16 SLC6A2 SMIM3 SMTN SPC24 SPSB1 SQSTM1 SRXN1 STC2 STK17B STK26 SUV39H1 TACC3 TEAD2 TEAD3 TENT5A TESC TFAP2A TFPI2 TGFB1I1 TGFBI TGIF2 TGM2 THBS2 TICRR TONSL TOP2A TRIM65 TROAP TTK TYMS UBE2C UBE2T UHRF1 UNC5C VGF VGLL3 WDR62 WDR76 ZC2HC1C ZFP3 ZNF367 ZWINT

Column: ANA-90-490-s002.xlsx-GBAkovsWT_downregulated-Geneid
Genes (277): ACSBG1 ADARB2 ADORA1 AGT AK5 ALK ANKFN1 ANKRD45 ANXA2 ATP2B3 ATP6V0D2 BAMBI BEND4 BEST1 BLACAT1 BRINP2 C11orf87 C1QL2 C1QL4 C22orf42 C8orf34 CA10 CACNA1I CACNA2D3 CACNG2 CADM2 CADPS2 CALN1 CAMK2A CAPSL CAVIN2 CCDC39 CCDC85A CDH1 CDH10 CDH6 CDH8 CELF4 CFAP221 CHRM2 CHST2 CLUL1 CLVS1 CNGB1 CNTN1 CNTN3 CNTN5 COL25A1 CORO2A CPEB2 CPLX3 CPNE4 CREG2 CRHBP CSRP1 CYP1B1 DACH2 DIRAS3 DKK2 DNAH12 DNAH9 DOCK9 DRC2 EFHC2 ELMO1 EML6 EPCIP EPHA7 ESRRG FAM135B FAM216B FBN1 FHAD1 FN1 FOLR1 FRMPD4 FZD1 GABBR2 GABRA1 GABRA2 GABRA5 GABRB1 GABRB2 GABRG1 GABRG2 GAD1 GALNTL6 GATA3 GBA1 GFRA2 GJA1 GJD2 GLT1D1 GPR22 GRB14 GRIK2 GRIN3A GRM4 GRM5 GRM7 GRM8 GSG1L GUCY1A1 HACD1 HAS3 HPCAL4 HPGD HS3ST4 HTR1B HTR2C IGF1 IGFBP3 IGFBP7 IGIP IGSF21 IL13RA2 IL1RAPL2 IPCEF1 IRS4 ITGA2 JAKMIP1 KCNA3 KCND2 KCND3 KCNIP4 KCNJ3 KCNJ5 KCNJ9 KCTD12 KHDRBS2 KIAA0319 KIZ KLF5 KLHDC1 KLHL29 KRT18 KRT8 LAMB3 LGI1 LHFPL3 LINGO2 LMO2 LOX LRATD1 LRFN5 LRP1B LRRC3B LRRC7 LRRTM3 LRRTM4 MAL2 MAP3K19 MAP7D2 MCTP1 MCTP2 MMP2 MTTP MYT1L NANOS1 NECAB1 NEGR1 NEK11 NETO1 NGEF NKAIN2 NOG NPNT NRP1 NT5DC3 NTM OLFM3 OPCML OTX2 PAK6 PALM2AKAP2 PCDHB4 PCDHGB7 PCP4 PCSK2 PDE7B PDZD2 PEX5L PLCH2 PLCXD3 PLPPR1 PLPPR4 PMCH PPP2R2C PRLR PROX1 PRSS12 PRTG PTCHD1 PTPN3 PTPRR PTPRT RAB27B RAB38 RAB3B RASD2 RASGEF1A RASGRF1 RASGRF2 RBFOX3 RERG RFPL2 RGS7 RHOV RNF112 RNF152 RPE65 RPH3A RPRM RYR2 RYR3 SAMD12 SAMD5 SCML4 SCN3B SEMA3C SEMA4A SERPINI1 SGCD SHISA3 SHISA6 SHISA9 SIX3 SLC12A5 SLC24A3 SLC2A13 SLC6A17 SLC7A11 SLC7A8 SLITRK4 SLITRK6 SMIM18 SNTG1 SORCS3 SOWAHA SPAG6 SPOCK1 SPTB SST ST6GAL2 ST8SIA3 STK32B STXBP6 SULF1 SULF2 SYNPR SYT6 TAC1 TAFA2 TAL1 TANC2 TENM1 TEX15 TFPI TIMP3 TLCD4 TMEM132B TMEM132D TMEM200A TMEM266 TMTC1 TRPC5 TRPM3 TSHZ2 TSPAN2 TTR UNC13C VSNL1 WIPF3 WSCD2 ZDHHC23 ZFPM2 ZNF471
